Paper: PMC7006729
Source: Rummagene, which extracts columns of genes from supplementary tables. Genes are given as human symbols even where the study used another organism, and not in the table's order.

Column: IORT_91_1695351.nxml--Unnamed_0
Caption: bone tissue. RANKL and OPG ratio was not changed by loading at 24 hours (**Table 2**)  Median of mRNA expression in the fibrous tissue and peri-prosthetic bone 24 hours after the first loading sessionGeneIL-6HIF-1SOSTVEGFRANKLOPG
Genes (6): IL6, SETD2, SOST, TNFRSF11B, TNFSF11, VEGFA
